Paper: PMC10844594
Gene lists read by software from the paper's tables and supplementary files (Rummagene). Names were converted to human gene symbols, whatever the organism studied; row order is not kept.

Column: 41467_2024_45471_MOESM1_ESM.pdf-5-ABCA1
Genes (26): NOS2, LRP1, TREM2, GPNMB, PSAP, ADGRE1, CTSD, CCL2, CD36, PPARG, MMP12, AXL, EMP1, PLAU, CD93, FN1, PDGFC, HMOX1, CD68, CTSB, MRC1, HPRT1, TGFB1, CTSS, MERTK, MSR1

Column: 41467_2024_45471_MOESM1_ESM.pdf-7-Gene; 41467_2024_45471_MOESM1_ESM.pdf-8-Gene
Genes (27): PPARG, FN1, LRP1, TGFB1, MRC1, CTSS, GPNMB, CD93, EMP1, MERTK, HMOX1, CCL2, MMP12, TREM2, ADGRE1, PSAP, MSR1, PDGFC, CD68, NOS2, CTSB, CD36, PLAU, HPRT1, AXL, CTSD, ABCA1
